Source: Rummagene, which extracts columns of genes from supplementary tables. Genes are given as human symbols even where the study used another organism, and not in the table's order.

Genes (10): MUC4, MUC2, FFAR3, TJP1, TLR4, TLR2, FFAR2, TFF3, TRAF6, BCL2
Column: microorganisms-08-00535.nxml--Genes_of_Interest
Caption: Expression of NF-KB (p < 0.01) was downregulated by PEC, compared with the CON (**Table 2**)  Relative expression of genes related to luminal defense, barrier function, apoptosis and the innate immune signaling cascade in the cecum of pigs fed either the control (CON) or pectin (PEC) diet. (Mean values with their standard errors; n = 6/diet.)ZO-1Claudin-2OccludinMLCKMUC2MUC4TFF3baxBCL2caspase3TLR2TLR4NF-KBTRAF6AMPKTAK1GPR41GPR43

Paper: PMC7232157
